Paper: PMC2716698
Source: Rummagene, which extracts columns of genes from supplementary tables. Genes are given as human symbols even where the study used another organism, and not in the table's order.

Column: v1.xml-Table_1-Symbol
Genes (34): ACTG1, ANGPTL7, ATP1A2, CD44, CD47, CD9, CLIC5, CNOT6L, DCN, DPYSL2, EEF1A1, EFNA5, H2AZ1, H2AZ2, ITGB1, ITM2B, MARCHF6, METTL3, MIER1, MPZL1, NAV2, PMP22, PPP3CA, PTP4A2, RAC1, RPS3, RPS6, SKIL, SLC35F1, SOX4, SPARC, SRSF6, TIMP3, UBC

Column: v1.xml-Table_2-Gene
Genes (8): ACTG1, CD44, CD9, ITGB1, LMNA, PMP22, PTP4A2, SPARC
